Paper: PMC4504449
Source: Rummagene, which extracts columns of genes from supplementary tables. Genes are given as human symbols even where the study used another organism, and not in the table's order.

Column: 13058_2015_599_MOESM1_ESM.docx-0-Unnamed_0
Genes (8): B2M CCL2 CRP CXCL10 CXCL9 EGF GC IL13
